Gene lists read by software from the paper's tables and supplementary files (Rummagene). Names were converted to human gene symbols, whatever the organism studied; row order is not kept.

Genes (7): SERPINA5, SERPINA6, SERPINA11, SERPINA7, SERPINA4, SERPINA9, SERPINA3
Column: 1471-2164-9-151.nxml--SERPINA

Paper: PMC2373789
